Paper: PMC5617997
Source: Rummagene, which extracts columns of genes from supplementary tables. Genes are given as human symbols even where the study used another organism, and not in the table's order.

Column: pathogens-06-00040.nxml--Gene_ID
Caption: chain reaction (RT-qPCR) (for RT-qPCR data see Additional file 2) on transfected JAR cells (**Table 2**)  Validation in HPV16-transfected JAR cellsIFIT1ISG15HSPA1BSMN1HIST2H2AA4
Genes (5): H2AC19, HSPA1B, IFIT1, ISG15, SMN1
